Paper: PMC6104153
Source: Rummagene, which extracts columns of genes from supplementary tables. Genes are given as human symbols even where the study used another organism, and not in the table's order.

Column: main.nxml--NO
Genes (9): C12orf57, C2, C3, C4A, C5, C6, C7, C9, MTR
